Paper: PMC12203003
Source: Rummagene, which extracts columns of genes from supplementary tables. Genes are given as human symbols even where the study used another organism, and not in the table's order.

Column: jjaf092_suppl_supplementary_figures_s1-s3_table_s1.pdf-0-Sulphur
Genes (27): ADI1, ADO, AHCY, APIP, BHMT, BHMT2, CBS, CDO1, CSAD, CTH, ENOPH1, ETHE1, GADL1, GOT1, GOT2, MAT1A, MPST, MRI1, MTAP, MTR, MTRR, SLC25A10, SQOR, SUOX, TST, TSTD1, TXN2

Column: jjaf092_suppl_supplementary_figures_s1-s3_table_s1.pdf-0-UPR
Genes (34): ACADVL, ADD1, ARFGAP1, ASNS, ATF3, ATF4, ATF6, ATP6V0D1, CALR, CCL2, CEBPB, CEBPG, CREB3, CREB3L1, CREB3L2, CREB3L3, CREB3L4, CREBRF, CTDSP2, CUL7, CXCL8, CXXC1, DCP2, DCSTAMP, DCTN1, DDIT3, DDX11, DIS3, DNAJB11, DNAJB9, DNAJC3, EDEM1, EIF2AK3, EIF2S1

Column: jjaf092_suppl_supplementary_figures_s1-s3_table_s1.pdf-0-Branched
Genes (21): ACAD8, ACADSB, ACAT1, ALDH6A1, AUH, BCAT1, BCAT2, BCKDHA, BCKDHB, BCKDK, DBT, DLD, ECHS1, HIBADH, HIBCH, HSD17B10, IVD, MCCC1, MCCC2, PPM1K, SLC25A44

Column: jjaf092_suppl_supplementary_figures_s1-s3_table_s1.pdf-0-Tryptophan
Genes (14): AADAT, ACMSD, AFMID, HAAO, IDO1, IDO2, KMO, KYAT1, KYAT3, KYNU, SLC36A4, SLC3A2, SLC7A5, TDO2

Column: jjaf092_suppl_supplementary_figures_s1-s3_table_s1.pdf-0-Platelet
Genes (15): COL1A1, COL1A2, FCER1G, FYN, GP1BA, GP1BB, GP5, GP6, GP9, ITGA1, ITGA10, ITGA2, ITGB1, LYN, VWF

Column: jjaf092_suppl_supplementary_figures_s1-s3_table_s1.pdf-0-Aspartate_and_Peroxisomal
Genes (22): CAT, CRAT, CROT, DAO, DDO, DECR2, DHRS4, ECH1, ECI2, EHHADH, EPHX2, GNPAT, HACL1, HAO1, HAO2, HMGCL, HSD17B4, IDE, IDH1, LONP2, MLYCD, MPV17

Column: jjaf092_suppl_supplementary_figures_s1-s3_table_s1.pdf-0-Regulation_of
Genes (27): IFNA1, IFNA10, IFNA13, IFNA14, IFNA16, IFNA17, IFNA2, IFNA21, IFNA4, IFNA5, IFNA6, IFNA7, IFNA8, IFNAR1, IFNAR2, IFNB1, JAK1, JAK3, PTPN1, PTPN11, PTPN6, SOCS1, SOCS3, STAT1, TBK1, TYK2, USP18

Column: jjaf092_suppl_supplementary_figures_s1-s3_table_s1.pdf-0-Potential
Genes (32): ACE2, AP2A1, AP2A2, AP2B1, AP2M1, AP2S1, ATP1A1, BRD4, COMT, CRBN, CYSLTR1, FKBP1A, FURIN, HDAC2, IL1R1, IL1RAP, IL6R, IMPDH1, IMPDH2, ITGA4, ITGB1, JAK1, JAK2, NR3C1, PDCD1, RIPK1, ROCK1, ROCK2, S1PR1, SIGMAR1, TLR7, TLR9

Column: jjaf092_suppl_supplementary_figures_s1-s3_table_s1.pdf-1-UPR
Genes (41): EIF2S2, EIF2S3, ERN1, EXOSC1, EXOSC2, EXOSC3, EXOSC4, EXOSC5, EXOSC6, EXOSC7, EXOSC8, EXOSC9, EXTL1, EXTL2, EXTL3, FKBP14, GFPT1, GOSR2, GSK3A, HDGF, HERPUD1, HSP90B1, HSPA5, HYOU1, IGFBP1, KDELR3, KHSRP, KLHDC3, LMNA, MBTPS1, MBTPS2, MYDGF, NFYA, NFYB, NFYC, PARN, PDIA5, PDIA6, PLA2G4B, PPP2R5B, PREB

Column: jjaf092_suppl_supplementary_figures_s1-s3_table_s1.pdf-1-IL-4_and_IL-13_Signalling
Genes (38): ICAM1, IL10, IL12A, IL12B, IL13, IL13RA1, IL13RA2, IL17A, IL17F, IL18, IL1A, IL1B, IL23A, IL23R, IL2RG, IL4, IL4R, IL6, IL6R, IRF4, ITGAM, ITGAX, ITGB1, ITGB2, JAK1, JAK2, JAK3, JUNB, LAMA5, LBP, LCN2, LIF, MAOA, MCL1, MMP1, MMP2, MMP3, MMP9

Column: jjaf092_suppl_supplementary_figures_s1-s3_table_s1.pdf-1-Peroxisomal_Protein_Import
Genes (29): NOS2, NUDT19, NUDT7, PAOX, PECR, PEX1, PEX10, PEX12, PEX13, PEX14, PEX2, PEX26, PEX5, PEX6, PEX7, PHYH, PIPOX, RPS27A, SCP2, SLC27A2, TYSND1, UBA52, UBB, UBC, UBE2D1, UBE2D2, UBE2D3, USP9X, ZFAND6

Column: jjaf092_suppl_supplementary_figures_s1-s3_table_s1.pdf-2-UPR
Genes (17): SEC31A, SERP1, SHC1, SRPRA, SRPRB, SSR1, SULT1A3, SYVN1, TATDN2, TLN1, TPP1, TSPYL2, WFS1, WIPI1, XBP1, YIF1A, ZBTB17

Column: jjaf092_suppl_supplementary_figures_s1-s3_table_s1.pdf-2-IL-4_and_IL-13_Signalling
Genes (36): MUC1, MYC, NANOG, NDN, NOS2, OPRD1, OPRM1, OSM, PIK3R1, PIM1, POMC, POU2F1, PTGS2, RHOU, RORA, RORC, S1PR1, SAA1, SOCS1, SOCS3, SOCS5, SOX2, STAT1, STAT3, STAT6, TGFB1, TIMP1, TNF, TNFRSF1B, TP53, TWIST1, TYK2, VCAM1, VEGFA, VIM, ZEB1
